Paper: PMC4872072 (part 3 of 3)
Gene lists read by software from the paper's tables and supplementary files (Rummagene). Names were converted to human gene symbols, whatever the organism studied; row order is not kept.

Column: supp_gkv1519_nar-01887-x-2015-File012.xlsx-Sheet1-Gene
Caption: SUPPLEMENTARY DATA
Genes (157): HTT, ITGB5, LILRB1, ICAM1, RPRD2, HAUS8, MRPL4, FGR, EPSTI1, TREM1, DRC8, MIGA2, MAML1, ONECUT2, NRBP2, SLC25A4, NTNG2, MLC1, DHRS3, RNF19B, PRNP, CDKN1C, ARAP3, XAF1, TWIST1, TGM5, TNFAIP8, NOD2, SLC35H1, ALX1, SERPINB8, NOCT, TMEM203, TPRN, RASSF2, HMGCS1, PRODH, LFNG, ZFP36L1, MINDY2, CCDC50, LRP12, FGFR1, ADPRH, MS4A3, ANKRD45, TRIM36, JUP, ST3GAL1, HIGD1A, SELPLG, CIAO2A, ADAM19, HMSD, OTULINL, CASS4, GPR84, PLEC, ANTXR2, CTSZ, CMIP, TMEM121B, MEGF6, ALOX5, RALA, BSPRY, DDX24, TESPA1, PPP1R15A, UQCRC2, DHRS9, MX1, KIAA0040, SERINC2, PFDN1, PTAFR, B3GNT8, LAT2, BIN2, SLC45A4, PTK2, YES1, TNFRSF11A, TATDN1, UNC5B, CNTRL, AOAH, ATP5MC1, G0S2, NEO1, NPTX2, DKK2, DGKH, IQGAP2, FRAT1, USP2, UGT3A2, SLC9A7, KIT, CXCL8, CLMN, NUP210, BRCA2, CNN2, ATP5PD, STX11, SEMA6A, BOLA3, PEX5L, DNASE2, CD44, GPR68, PNOC, RGS2, ZC3H12D, ZBTB18, LIMK1, STEAP3, ZFAT, FPR1, PRAM1, MSANTD4, STING1, PDE4DIP, TSC22D3, MAFF, MYOZ1, AJUBA, FCER2, TRIB2, TRAF3IP3, CES1, MBP, PTTG1IP, CLCN4, SPIN4, KLF6, LOXL2, STAT1, MYADM, SDHB, PTPN14, FZD7, DLL1, SEL1L3, IFIT5, KLF13, UCP2, AGTRAP, MARS2, ADD3, SSH1, BIK, TMEM37, POU2F1, NR4A1, SYK
